Source: Rummagene, which extracts columns of genes from supplementary tables. Genes are given as human symbols even where the study used another organism, and not in the table's order.

Genes (6): BAP1 PTCH1 PTEN SMARCB1 SMARCE1 WRN
Column: nyy121.nxml--Mutated_gene
Caption: nevoid basal cell carcinoma syndrome (NBCCS, also known as Gorlin syndrome), multiple endocrine neoplasia **1**  List of Syndromes, Mutations, Pathways, and Sporadic RelationshipsNF2 tumor suppressorWRNBAP1SMARCE1SMARCB1PTCH1PTEN

Paper: PMC6235681
